Paper: PMC11017727
Source: Rummagene, which extracts columns of genes from supplementary tables. Genes are given as human symbols even where the study used another organism, and not in the table's order.

Column: v1.xml-Table_7-Gene
Genes (20): AP3B1 CD27 CD70 CTPS1 HAVCR2 ITK LYST MAGT1 NCKAP1L NLRC4 PRF1 RAB27A RASGRP1 RC3H1 RHOG SH2D1A SLC7A7 STX11 STXBP2 UNC13D

Column: v1.xml-Table_7-Protein
Genes (14): CD27 CD70 CDC42 CTPS1 HAVCR2 ITK LYST MAGT1 NCKAP1L NLRC4 RASGRP1 RC3H1 SLC7A7 XIAP

Column: v1.xml-Table_7-Disease_acronym
Genes (10): CD70 FHL2 FHL3 FHL5 ITK LYST MAGT1 SLC7A7 STX11 XIAP
